Source: Rummagene, which extracts columns of genes from supplementary tables. Genes are given as human symbols even where the study used another organism, and not in the table's order.

Genes (9): FLCN, FNIP1, GADD45A, GADD45B, GADD45G, GPX5, HRAS, PCK1, RPTOR
Column: biology-14-01121.nxml-Table_1-GeneName

Paper: PMC12467491
